Paper: PMC10902357
Gene lists read by software from the paper's tables and supplementary files (Rummagene). Names were converted to human gene symbols, whatever the organism studied; row order is not kept.

Column: 41467_2024_46008_MOESM5_ESM.xlsx-Sheet1-Gene
Genes (40): CTNNB1 ABL1 FLT4 MSH2 MTOR SMO BRAF KIT PTEN FLT1 DDR2 PTCH1 TP53 PIK3R1 JAK2 MLH1 NFE2L2 MET PMS2 KRAS ESR1 CCND2 MAP2K1 CSF1R EGFR FGFR2 CCND1 KDR FBXW7 VHL SMAD4 PIK3CA ALK GNAS RB1 NF2 MSH6 AR APC TSC2

Column: 41467_2024_46008_MOESM6_ESM.xlsx-List_of_genes_from_ctDNA_AVENIO-Supplementary_Data_2_List_of_genes_from_AVENIO_ctDNA_panel
Genes (74): TSC1 EZH2 AKT2 FBXW7 KRAS FLT1 CDK4 SMAD4 FGFR3 EGFR BRAF GNAQ PIK3CA PTCH1 TSC2 AR MSH6 MAP2K1 NFE2L2 TP53 MLH1 DPYD RAF1 RNF43 KDR PIK3R1 UGT1A1 PDCD1LG2 GATA3 FGFR2 CCND1 PDGFRB JAK2 VHL RB1 BRCA2 ALK BRCA1 KIT ARAF CDKN2A PDGFRA NRAS CCND2 CCND3 PMS2 FLT4 CD274 CDK6 DDR2 IDH2 NTRK1 ROS1 KEAP1 RET GNA11 CTNNB1 JAK3 NF2 APC GNAS CSF1R ESR1 FLT3 PTEN AKT1 IDH1 SMO MET FGFR1 MAP2K2 MTOR ABL1 STK11
